Paper: PMC8336315
Gene lists read by software from the paper's tables and supplementary files (Rummagene). Names were converted to human gene symbols, whatever the organism studied; row order is not kept.

Column: 12967_2021_Article_3006.nxml--Proteins
Caption: A total of 22,734 peptides and 3**1**  14 candidate predictive biomarkers for PsAAdj.p-valueSIRT2NAA50ARF6ADPRHL2SF3B6SH3KBP1UBA3SCP2RPS5NUDT5NCBP1SYNE1NDUFB7HTATSF1
Genes (14): NAA50 SYNE1 SIRT2 ADPRS HTATSF1 NDUFB7 RPS5 SCP2 NUDT5 SF3B6 UBA3 SH3KBP1 ARF6 NCBP1

Column: 12967_2021_3006_MOESM4_ESM.xlsx-PsvsHC-Unnamed_0
Caption: A total of 22,73**4**  Additional file 4. The list of significantly changed proteins in the comparison of all psoriatic patients versus healthy controls, PsO group versus healthy controls, PsA group versus healthy controls, and PsA group versus PsO group, respectively
Genes (384): AHCYL2 CTTN GIMAP1 PPA1 WBP2 RPS7 RPLP2 LSM4 CCDC47 RAB5B LGALS1 TESC DAD1 ATP6V0C SSR1 CPT1A RPL17 PRDX1 TGFB1I1 ACO1 ADAR RAD50 HPX AIF1 ERP29 HNRNPAB CPNE2 EDC4 OTUB1 LSP1 RPL10A SAMD9 SRSF3 PAK2 PSMC1 PLCB2 PPP5C RBM39 ACAP2 PPP3CA GIMAP4 PSME1 SCAMP4 TPT1 MPST RTN3 DOK3 LRRFIP1 GBP1 RAC2 MTM1 FTH1 SKP1 PPP1CC SERPINB8 LMAN1 HNRNPA1 GDI2 UPF1 EIF3B IQGAP1 ARHGAP10 TIPRL LCP1 EIF3M PRG2 CASP3 WDR11 RPA1 TRPC6 NDUFB9 ARHGDIB MAVS HNRNPA3 MDH1 FBP1 ARHGDIA HNRNPR TPP1 ME2 DAPP1 EEF2 RTN4 HNRNPD NUCLEOLIN ARF6 HMGN4 XPO7 ANXA6 EEF1B2 ENOPH1 FLOT1 DDX39B AHNAK FLOT2 SIRT2 HDGF ART4 H2BC26 GP1BB RPL26 HP CRIP1 RPL10 OPA1 STIM1 TMED5 MAP2K1 PSMB9 TPD52L2 RACK1 RANBP1 RNASE3 PRDX2 GNB2 SEC63 MAPRE1 ANXA3 RPS25 HMOX2 EIF3A CFAP20 RPL36 VIM DRG2 GREB1L CD99 ADH5 STRN POLR2E CDS2 PGRMC2 SERBP1 RPL22 ZYX RPS19 ATP5ME TSPAN15 RPL6 TREML1 S100A11 B2M CREB1 HSPA8 TUBB1 UBE2O APOBR ETHE1 COTL1 MVP NDUFA8 RPS8 SNAPIN RBM8A FNBP1 NME1 PABPN1 EIF4A1 ATXN10 LYPLAL1 TBCA PPIA MOB1A MAGT1 RPL28 SH3GLB1 HSPA6 PTGS1 EIF4H NUDC MTPN ADPRS S100A6 EIF3L S100A4 SAMHD1 RELA TSTD1 SCCPDH ANP32A GP9 ATP11B PGK1 RAB37 LDHA CDIPT RPS24 PITRM1 SARNP SH3BGRL SSB FAM107B ANO6 NDUFB1 CTSB COPS8 PCMT1 INPP5D CDC37 INF2 UBE2V1 GP5 CHMP6 RPS20 C3 ARPC2 GSDMD HSP90AA1 PDAP1 XRCC6 HBA1 TXNL4A DNAJC9 CDC42BPB ANK1 KPNA1 COX7A2 TM9SF2 RPL7 AIP SH3KBP1 IFT25 AIMP1 ATP6V1E1 NDUFS1 RPL23A ACSS1 NECAP2 PLPBP RPA2 PDIA5 CROCC AP1G1 APEH RPL4 MPIG6B GSTP1 SPTB PPCS CRKL SERPINE1 SLC25A5 CAPZA1 EIF5A EIF2B1 CIRBP SNX6 HEBP1 PADI4 VPS13C FKBP8 PDLIM2 PDIA3 S100A10 UBXN1 IVD RPL13 IKBKG CALM1 IDH3G EIF3J ATP8A1 BSG HMGB1 EEF1D CTSD CPNE3 HSP90AB1 PYHIN1 ANXA2 RPS9 SUPT16H AGK STK4 CTSA SF3B6 ATP2C1 UQCRH SRSF1 TNPO3 PLSCR1 SFXN3 STMN1 HMGB2 CAPZB PTRHD1 LTF ABHD11 EWSR1 NEDD8 ADAM10 PTGES3 NNT FKBP5 SUB1 HBB TARDBP PSMB10 UROD CD14 CD247 CAST TPM2 SMS CPNE1 TPI1 LAMA4 STX4 HMGCL ABHD16A ENO1 STK38 EIF1AY PBDC1 TOR4A SET RPS12 RNF40 RPN1 UBE2L3 EIF2S2 VKORC1L1 MSN GIT1 EZR SRP9 RPS14 FUS EHD4 C1QBP FKBP2 HEXB RPS28 RPS3A CTSG TRIR EFHD2 ARFGEF2 NPM1 HNRNPC CDV3 CASP6 RPL12 KGD4 UBE2I TANGO2 NFIB ELOB DIAPH1 ACIN1 STIP1 PSME2 DNAJC13 DNAJC8 VPS36 VAT1 GAR1 SSBP1 RPS3 ARHGEF2 CDC50A ARL2 DDX5 RAD23B ERLIN2 ALOX5 RANGAP1 IAH1 MACF1 AZU1 ATP5PB NBEAL2 TAPBP APBB1IP RPL3 AKR1A1 CNP NCKIPSD LYAR SYNCRIP EIF2B2 YARS1 ABCF1 CA2

Column: 12967_2021_3006_MOESM4_ESM.xlsx-PsOvsHC-Unnamed_0
Genes (195): EEF1D TXNL4A FKBP2 AHCYL2 RPL13 OPA1 DAPP1 CREB1 GBP1 GP1BB LYPLAL1 NFKB1 HPX TCERG1 AIF1 CPNE2 DIAPH1 TPM2 CCDC47 HSP90AB1 FUS RPL10A HNRNPD FLOT1 VPS13C HMGCL ERLIN2 PPCS CASP3 UBE2O MPST XRCC6 RPS28 SRP9 STRN ANK1 POLR2E RPL28 H2BC26 CTSD TARDBP ARHGEF2 AHNAK CDC42BPB GAR1 TAPBP S100A4 KRT6A B2M PPA1 HBA1 ENOPH1 ATP11B SET RANGAP1 PRDX1 HNRNPR RPL4 RPL17 DNAJC9 DBI RPS9 LYAR PDAP1 RPS20 MTPN AP1S1 VKORC1L1 TBCA EIF5A UQCRH EIF4H PSME1 RAB5B RPS18 RPL7 GIMAP4 EIF3F ART4 EZR STIM1 TPP1 EIF3M TGFB1I1 SH3GLB1 SKP1 HNRNPA1 SAMHD1 NDUFS1 PDLIM2 SAMD9 CTSA SYNCRIP CROCC HNRNPA3 FKBP8 PSME2 COPS8 SH3BGRL RPL22 SUB1 HNRNPAB LCP1 PABPN1 TM9SF2 NUDC STK38 ABHD11 ME2 TSPAN15 ADAR KGD4 RPS8 S100A10 SSB MPIG6B RANBP1 EEF1B2 FBP1 SCAMP4 UBXN1 SRSF1 STMN1 ENO1 IAH1 EEF2 ANP32A COTL1 FIS1 IFT25 ATP2C1 MESD PSMB10 ARFGEF2 SRSF2 ATXN10 CDC50A GP5 FAM107B MAVS NFIB PYHIN1 RPS14 HMGB1 M6PR ACO1 SERPINH1 CNP PRG2 GREB1L PITRM1 SNX6 CALM1 CHMP6 COX7A2 NDUFB1 FN1 RPS25 TPT1 HMOX2 NUCLEOLIN RPL30 SERPINE1 CDC37 EIF2B2 VPS36 WBP2 SRSF3 RBM39 RPS12 GIMAP1 RPL26 CTSB TPI1 RPLP2 OTUB1 CDV3 LSP1 VAT1 LGALS1 TOR4A RPS7 CDS2 EIF1AY MSN HBB TRIR SARNP RPLP0 AKR1A1 CDIPT NECAP2 RPS24 RPL23A RNF40

Column: 12967_2021_3006_MOESM4_ESM.xlsx-PsAvsPsO-Unnamed_0
Genes (59): PPA1 NDUFA5 CHD4 BOLA2 VTN UBA3 SUGT1 ADPRS MESD EIF5 SYNE1 RPS5 PLGRKT COX7A2 HTATSF1 SEC61B RAB5A LPGAT1 UBE2M RPS2 M6PR ABHD11 SIRT2 PPP6R1 EEA1 KRT6A UBE2V2 TXNRD1 CTPS1 NRGN CYTH1 NCBP1 CAT AP1S2 PLXNB2 DDX23 SCP2 ARF6 KRT14 IRAG2 SF3B6 IARS1 ORAI1 NUDT5 LSM8 GOLPH3 PRAF2 SPCS3 SH3KBP1 BZW2 CD63 NDUFB7 OCIAD1 IPO7 NAA50 COPS2 GLRX5 EIF3F SLC25A11

Column: 12967_2021_3006_MOESM4_ESM.xlsx-PsAvsHC-Unnamed_0
Genes (286): FLOT1 DNAJC13 HSP90AB1 MAVS NDUFA8 RPS3A HNRNPA3 CAST EIF2S2 STRN MAP2K1 GLOD4 MSN PPCS NDUFB1 RPS12 SERPINB8 PSMD5 CPT1A MVP RAB5B SRP9 RPS28 TREML1 SH3GLB1 C1QBP XRCC6 TSPAN15 HDGF LGALS1 DIAPH1 PREP EIF3M PSME1 LRRFIP1 PRDX5 ANO6 GBP1 CNP NDUFB7 TXNL4A PSMB9 CDC42BPB TMED5 NUDC NEDD8 PTRHD1 INPP5D ANP32A PLSCR1 LYAR IAH1 CD247 RPS14 RTN3 UBE2V1 HNRNPAB RAD50 SCP2 SYNCRIP HEBP1 SAMD9 SIRT2 KCTD12 ADCY6 ACSS1 SRSF1 CD99 EIF3A KGD4 PPM1G RPL7 H2BC26 RPL10 CREB1 PPIA AHNAK SET SNX6 EIF4A1 RPL22 CARS2 STIM1 CPNE2 PSMB10 ATP6V1E1 ACSL4 STK38 SAMHD1 PDAP1 SUPT16H HNRNPR PTGS1 FAM107B GAR1 FUS KPNA1 MPST ABHD16A RANGAP1 CAPZA1 TAPBP NPC2 IFT25 RPL28 ANK1 LCP1 RANBP1 PDLIM2 NUCLEOLIN NCBP1 GREB1L TRA2B ARHGEF2 LAMA4 EIF3L ARHGDIB ZYX LDHB TOM1L2 HMGB2 HMOX2 EEF2 GIMAP4 FKBP2 HMGB1 EIF4H RBM39 PSMA4 MPIG6B HMGN4 MDH1 ARHGAP10 UBE2L3 ACAA2 RPS7 SUB1 RPS8 RAB37 RPS5 ADD3 WARS1 YARS1 PRKCQ IVD FKBP5 RPL23A CTSD WBP2 MTHFR RPLP2 VIM RPS9 RPL36 CALM1 CTSB PSMC1 SYNE1 RPL13 C3 ARFGEF2 RPL4 ART4 ADPRS HNRNPA1 PLCB2 S100A10 HBB HPX COPS8 RAB13 CTSA TRPC6 TOR4A CDS2 GP1BB SSB LMAN1 SERBP1 PRG2 EWSR1 ENO1 S100A6 CDV3 SH3BGRL ATXN10 CPNE3 TPD52L2 SPTB NECAP2 HNRNPC GP5 RPL10A TANGO2 S100A11 ITGA5 TESC TPT1 PYHIN1 ERLIN2 ACO1 SKP1 NDUFS1 COX7A2 RBM8A MAPRE1 ANXA2 TUBB1 UBA3 TPM2 RPS24 PSME2 IQGAP1 CAPZB IST1 S100A4 EIF1AY AIF1 STMN1 TSPAN33 MFN2 DNAJC8 NUCB2 CROCC EEF1D SH3KBP1 DNAJC9 CD82 EZR RPA1 KCNA2 COTL1 EIF3J PPP1CC SF3B6 SARNP PAK2 PCMT1 EXOC8 HMGCL EIF5A SSBP1 VPS13C CIRBP APBB1IP RPS25 ARF6 PRDX1 ATP5PB GNB2 CDIPT GIMAP1 EIF3B CDC37 VPS36 HBA1 ME2 ATP5ME PABPN1 OTUB1 APOBR CTTN STK4 PGRMC2 PDLIM5 PDIA3 AIP DDX5 SNAPIN HNRNPD TRIM58 DOK3 VAT1 INF2 HTATSF1 NFIB EFHD2 EIF2B2 EEF1B2 NAA50 PGK1 IKBKG TPI1 LSM4 NUDT5 NDUFB9
